Paper: PMC7992353
Source: Rummagene, which extracts columns of genes from supplementary tables. Genes are given as human symbols even where the study used another organism, and not in the table's order.

Column: 12885_2021_8007_MOESM2_ESM.docx-0-Gene
Caption: system (Thermo Fisher, Cat. No: A29738). The used mutation-specific TaqMan assays, summarized in Table S**1**  Additional file 2: Table S1. Assays used for expression analyses and for wild-type and mutant copies of target genes
Genes (5): KRAS, BRAF, PIK3CA, GAPDH, EGFR

Column: 12885_2021_8007_MOESM4_ESM.docx-0-Gene
Caption: their respective EVs. The authentication of cell lines was established by STR analysis (Fig. S**3**)  Additional file 4: Table S3. Differentially expressed genes in EV-RNA compared to cell line mRNA
Genes (35): CD24, KIF11, TSPAN13, MKI67, DTL, NOTCH3, ITGB1, SELENOP, MET, KRT17, TFF1, KRT18, EPCAM, NME1, CDH1, PTPRK, PSMD10, PLOD2, MSMB, CD44, IGFBP5, KRT19, CEP55, FGFR2, AGR2, DTX3, ESR1, S100A16, MUC1, VWF, LOXL2, CCNE2, ERBB2, SPDEF, ERBB3
